Paper: PMC4619963
Source: Rummagene, which extracts columns of genes from supplementary tables. Genes are given as human symbols even where the study used another organism, and not in the table's order.

Column: NP2015-630932.nxml--Unnamed_10
Caption: group. Demographic data and clinical characteristics of patients in both groups are presented in **Table 1**  Demographic, clinical, and neurological features of the patientsSCI levelC6C4C5C3C7
Genes (5): C3, C7, C6, C5, C4A
